Paper: PMC9655486
Source: Rummagene, which extracts columns of genes from supplementary tables. Genes are given as human symbols even where the study used another organism, and not in the table's order.

Column: materials-15-07528.nxml--Group
Caption: and different sand ratios. Their mixed proportion and relevant composition information are shown in **Table 3**  Experimental mix designG1G2G3G4G5G6G7G8
Genes (6): C6orf47, GPANK1, MSH5, PRB3, CLIC1, BAG6
